Paper: PMC8484326
Gene lists read by software from the paper's tables and supplementary files (Rummagene). Names were converted to human gene symbols, whatever the organism studied; row order is not kept.

Column: fphar-12-750826.nxml--Genes
Caption: (GAPDH) using a 2−ΔΔCt method. The gene function and primer sequences were listed in **Table 1**  Primers used for mRNA analysisGAPDHFXRSHPFGF15FGFR4CYP7A1CYP8B1SREBP1ACCFASNSCD1TNF-αIL-6
Genes (10): CYP7A1, CYP8B1, FASN, FGFR4, GAPDH, IL6, NR0B2, NR1H4, SCD, SREBF1
